Source: Rummagene, which extracts columns of genes from supplementary tables. Genes are given as human symbols even where the study used another organism, and not in the table's order.

Genes (1981): PANK1, INHBC, SEMG2, BECN1, XCL1, CA6, ASTN2, LRRN1, TNKS2, CTSW, PAM, P4HA1, PGLYRP3, AZGP1, MAF, B3GALT6, KLK15, EMCN, KIR2DL2, IL5RA, LAMB2, TCP11, CPO, KIRREL2, LARGE2, ST7L, PDGFRL, SPRED2, PROS1, MUC20, GPX4, P4HB, MRPS30, C1S, GALNT6, CDSN, EFNB1, RBP4, MLLT6, SRMS, PRSS3, NEB, GPC5, MAGEA10, ADCK5, NOG, DEFB126, BLVRB, LARGE1, FUT7, PPIC, PRF1, SERPINA10, TPST2, FGF4, NECTIN4, SCG2, KLRB1, GSN, SCGB1D2, DHX30, SERPINA7, FGFR1, ADAMTS9, LRRN3, DDX6, CHIT1, TRPV6, PCDH11Y, GAK, ZAP70, GIP, EFNA2, KITLG, CHIA, HAPLN1, C1RL, COL13A1, NTN1, IPO9, ADAM28, OBP2B, OSCAR, DIO3, CXCL9, FGFR3, FBLN2, ST7, CLPX, MMP23B, PLA2G10, PSG3, HNRNPDL, NAGLU, ELSPBP1, HPR, CXCL13, SCARF1, FGF21, SOX30, NOTCH3, GZMB, TTYH1, APOBEC3B, IFNA6, PROZ, INSL4, MUC4, CXCL12, CBFA2T3, LAMA3, TAC4, COLEC12, NTS, DMD, HGFAC, CTRL, CUBN, ADAMTS20, PF4, CREG2, GNRH1, SCGB3A2, SPAG9, HAMP, CCN5, C9, STK10, KLK14, GNAS, BMP3, PLA2G12A, PTPRC, PRG2, DKK2, LAMC2, PLA2G2E, AMBN, NXPH4, MAN2B1, IL19, ERBB4, STK36, PRSS2, NUP155, CSF3R, EDN3, MBL2, SGCD, PTPRO, CCL22, AMBP, CXCL5, CST4, IL17RE, LY6G6C, GAA, INSL3, SALL1, FGB, NUP214, NOTCH1, ELP4, WFDC10A, CYP51A1, FN1, DHH, CPVL, GH1, KLK1, WNT4, EFEMP1, COG3, LRP6, DNAH17, CD3D, TECTB, DLL3, PGF, DKK3, PRICKLE1, DEFB124, RBM10, SFTPD, IGSF9, GAL3ST2, SPARC, SFRP1, RLN3, ZNF607, GDNF, AMELX, PCDHA3, CST11, SERPINA4, ITGB8, FGG, FLT3LG, NAALADL1, PTH, NME1, ACTR8, MYH1, GALNT14, NCR1, MIF, APOM, ALCAM, CHST9, MPL, SSR4, FZD4, SERPINI2, DOLPP1, ADAMTS1, CD14, TNFRSF1B, SERPING1, SPINK5, OTOR, AGA, HHIP, GDF9, INPP5A, EPX, APOC4, TRH, MANBA, TCN2, TLL1, CCL20, CALCB, CETP, RABGAP1, CDH13, RASD1, CYP4F3, CFC1, WNT6, PGA3, UCN3, APLN, SUMF2, RRBP1, CYP2C19, PLTP, LHB, IL17D, CPA6, BTN3A2, HYAL3, KLK9, IL3, PWP1, OGN, PFKM, PSG7, ACRBP, ACSL1, AP3B1, PAEP, TGFB3, COL27A1, FBXO27, HPSE, IL17C, PLAT, SLAMF1, C1R, ASAH2, CTSS, MAPKAPK3, PCSK9, MRPS22, RECK, BCKDHB, RAVER1, PLAA, A1BG, POMC, NPFF, CRB1, APOE, INHA, NGLY1, ZNF511, ZPBP2, SCGB3A1, SMUG1, TFPI, DPEP2, B3GAT2, LY96, ITGB5, FETUB, ABO, PILRB, ANGPTL3, SOX3, LRRC25, CRH, EMILIN1, SNN, PTGDS, PLAUR, IL18, ARX, HDAC4, TMPRSS4, AGR2, MRPS35, SPINK1, SFRP5, RLN2, APOL4, PAPPA, IHH, CHST4, CMA1, ADM, ATF6, COL6A1, C6, GDF5, KISS1, GP6, PFKP, TRHDE, CTSF, MYG1, CPB1, PFKL, CXCL8, GNG11, GPC2, MMP28, WNT3, LYZ, CTNNA3, SNAPC4, ELN, MFRP, CYP26A1, SCT, C1QTNF4, ITIH2, ASAH1, IL21, CHRDL1, ST13, LRRTM4, KIR2DS2, BTN2A1, KLRD1, ADAMTSL1, PROC, CACNA2D1, PIGS, PKMYT1, FCN1, TSHR, ADAMTS4, IFNA10, CCL21, ADAM12, RARRES1, C1QTNF5, PTGS2, PDGFB, CPM, TNC, PRDX4, GNRH2, MMRN1, WFDC8, SDHAF4, IL24, IL13RA1, WFDC5, TM6SF1, G0S2, RPLP2, ENTPD5, CABP1, STX16, CPA1, CYP1A1, LRP2, IFNA7, CCL3L1, AUH, ANOS1, GBA1, NID2, CSTL1, FMOD, GFRA4, CEL, TRDN, CDH23, BMP1, HCST, PLA2G1B, IFNA8, IL18BP, IL7R, IL1RN, TBC1D17, MEGF10, HRC, MAST2, TNFRSF1A, PON3, FGF5, HRG, RNASE8, OSM, MMP19, LRRC15, C4B, DSG1, CYP3A43, TGFBI, HABP2, NXPH2, MLN, THBS2, CHST10, LIPE, CLUL1, GDF15, MUC1, MGAT4B, COL4A3, CCL11, COL25A1, GNA12, SHOX2, GAL, SPINT1, C1QTNF3, LIF, ALPI, LMAN1L, F5, LILRA1, DCN, TIMP3, ADAMTS19, EIF2AK3, BTC, GALNT10, OBP2A, LAMB3, SOS1, GP2, GNS, PSMD2, ERN1, RBM3, IGSF3, MCL1, EREG, DNAJC3, CCNF, CHI3L2, MMP21, GRP, S100A7, DNAJC5B, TREH, ARSB, IL22RA2, NUTM2A, CCL8, F7, COL1A2, USP25, IL22, TMPO, PTPRCAP, LAMA2, XCL2, EP400, KIR2DS4, KIAA0040, FOXL2, P4HA2, NXPH1, PLXNB3, NIN, WNT11, WFDC10B, RNASE6, STAG3, SP8, SDF2, KLK11, OLR1, IAPP, COL23A1, ZFPM1, PSG1, PZP, SOST, MMRN2, CYP46A1, TOR1B, CREB3L1, MMP16, RCN3, MMP20, PITPNM2, CRTAC1, BTNL3, RPGR, CXCL10, P3H1, DNER, PTX3, OMD, SCGB2A2, LTBP1, BTD, HSPA5, E2F1, EVI5, HPX, CCL28, LGI4, MFGE8, CNTN6, RAE1, FUCA1, TGFB2, CTSK, CRHBP, CDC42EP1, CHST8, WDR4, ARID1A, RGMB, COL24A1, TRUB1, QPCT, WFDC11, PLA2G12B, UXS1, NDUFS8, ALG1, CRISP3, NELL2, EPB41L3, MATN3, DCLRE1B, RNASET2, EFNA4, SFRP4, WFDC9, CS, PON1, REG4, MDFI, DPT, LACRT, NBL1, MTRR, ATPAF1, ALPG, CD1D, PCYOX1, B2M, RAB33A, HCRT, CYP2C9, DEAF1, KIR2DL4, RTTN, CHST13, IL20RA, MUC5B, CD164, WFDC2, TGFB1, EPCIP, OVGP1, COL4A5, STK17B, BRD8, KIF5A, ENPP4, IGFALS, ADRM1, CD209, PAK4, CST1, SEMA3F, PEX3, UMOD, PTHLH, NUDT12, CDC23, ECHDC1, PELP1, KMO, ERBB3, DNASE1, CACNA2D4, VTN, MASP2, ITLN1, GZMH, FCSK, SULF1, CTSC, MGP, LALBA, CLCA1, RXYLT1, NCR3, USP9Y, CSF2, THADA, LBH, IGFBP2, ADAMTS7, SFRP2, CAMK1G, ESPN, LOXL4, GUCA2A, BMP2, CSN1S1, BMP5, NUDT9, CCL23, ESAM, GUCA2B, FAM20A, CD8A, PGLYRP2, F12, PSPN, CDCP1, CALU, SPTBN2, RELN, PRPS2, FXYD3, C1QTNF6, P3H3, C2, NPC2, TWSG1, GYPA, ART1, MPP4, CEACAM1, TREM2, PPT1, TBL2, F13A1, AHSG, MAP3K10, ANGPTL6, PHB1, RNF34, BGLAP, SOD3, FXYD1, CALCA, VPREB1, KYAT1, STC1, CCL26, CIAO3, HLA-DRA, GYG2, ECM2, WNT9A, PGLYRP4, COMP, WFDC13, CTF1, MBTPS1, KLK13, CNOT9, ZNF23, PROK1, ADAMTS15, FXYD6, PECR, PCDHA13, RNASE1, PCSK1N, FAM3A, HTRA3, KLK12, RTN4R, SPOCK3, EXTL1, ANGPTL4, CREB3L3, DSPP, ADAMTS10, BAGE4, IL12RB1, TG, SEMA3C, TARBP1, ITIH4, CD59, GDF3, TLL2, WNT16, PSAP, F13B, GPC1, COL9A1, NRXN3, INHBA, LRPAP1, ERO1A, TGFBR3, LIPC, EFEMP2, ARHGEF4, CNGB1, COX6A2, RAI2, ARSA, SAA4, VEGFB, SPOCK2, B3GNT3, DRAP1, IRS4, GALNT2, MMP10, TTR, ASB2, PLA1A, ASPH, MATN4, GPA33, RNF32, FUT9, NRP2, CNTFR, CREB3L4, PLA2G7, FAM3B, CCL25, POGZ, LY6G6D, NETO1, ADAMTS12, DUSP9, WNT2B, COQ8B, TNFSF14, XPNPEP2, FBXO2, GABBR1, TFF2, APC2, AMY2A, PLA2G3, MGAT1, PI3, SYNE2, PCDHA2, CASQ1, CTSB, TFRC, CHGA, PCSK2, INSL6, MYEOV, SPP2, SPARCL1, CCL5, INHBB, GPX5, ZNF507, LTA, IMPG1, COL22A1, HDAC10, TNFRSF25, AVP, LRP1, TFF1, PDGFC, SLAMF9, MRPL46, SERPINE1, TRIP11, SNW1, IFRD2, SYNPO, RPAP1, COL6A2, MYOC, FANCG, HAVCR2, SHH, SELENON, PODN, CXCL2, ANGPT4, TPSD1, FGFRL1, GNLY, KLK4, CSH2, CTSV, ACRV1, VIT, LAMC1, MPIG6B, TMPRSS6, COQ7, THBS3, SEMA3B, PLG, CLIC3, VKORC1, GPC3, WDR7, PRL, EGFR, TTC3, OLFM2, FGF9, KERA, FBN1, AKAP4, DHRS9, YME1L1, MPO, SERPINE2, B3GALT1, CCL2, AMELY, NAGPA, ZNF232, AOC2, PRSS16, SOSTDC1, TNFAIP6, TNF, MMP12, UCN, SFTPA1, TFAM, WFDC12, CDKL1, TYROBP, CST8, ANGPT1, SELPLG, RLN1, BAGE3, MERTK, TPSB2, DKK4, WNT1, CLC, ANGPT2, BRD9, GDF11, LIFR, RNASE4, C4BPA, LTF, CAMP, DPP7, MYO3B, ZP4, MYRF, NDP, TNFSF12, BLCAP, MRPS21, SHBG, FNBP1, ACR, PI15, PRSS1, CSF3, MUC2, ADAMTS18, LITAF, CCN6, NRG1, TNFSF11, CORT, RIC3, FGF19, PLXNA3, MSLN, MUC15, MMP7, ABCD1, GOLPH3, COL26A1, NFKB1, REN, STXBP5, ARHGAP19, GPC4, LAMA5, HLA-DOA, RARA, COL19A1, NKX6-2, TMEFF1, FAM20C, AGT, VIP, AOAH, NPR3, PTPRS, CDC42BPA, COL6A3, ADAMTS3, CCL13, RNASE2, MEPE, PPP1R3D, NXPH3, HOXA9, CRELD1, WDR17, CHST6, PLVAP, USP30, ANGPTL2, FCN3, PNLIPRP2, RASSF4, AEBP1, LPL, CNTN1, CNTN5, DEFB129, BDNF, GALNT5, ACP5, EIF4G2, ALB, ACSL5, CD86, STIM2, ADAMTS17, GPX7, GALNT4, IFNA17, H6PD, BMPR2, CCK, FAP, CRIPTO, DHX33, EN1, PSG4, CCNL1, POFUT1, DNASE1L3, FGF10, GRHPR, LAD1, INSL5, GHRHR, FGF23, APOL1, GRSF1, CALR, STATH, MPI, SFN, GPX6, C5, DNAJB9, UGT1A10, NOTCH2, NAGS, FCER2, DSCAM, SERPINB5, COL2A1, NPR2, CHGB, LY75, GGH, PSG11, RCN2, HYAL2, SERPINA6, MATN2, CCL19, DHCR24, WNT2, SQOR, GFRA1, COL4A1, CLIC4, PLSCR4, C1QTNF1, THSD1, LGI2, NAXE, THPO, ALG5, FBN3, MRPS5, ARID3A, SAA2, APOA5, COL18A1, CX3CL1, CTRC, PTPRF, IFNW1, ITGB4, EPHA4, MAN2C1, WNT7B, BAGE, COL7A1, MAGEB6, CST9L, IDE, WNT9B, FCER1G, CRLF1, PTPRN2, MDN1, GRN, MFAP1, BCL2L12, NPR1, SELE, CNTN2, RCN1, LTBP3, DEFB118, SFTPA2, BMP15, CHAD, CDK6, EPHA2, DEFA4, RDH11, NMB, BAGE5, LTBR, SERPINB2, TRIM43, WIF1, IL5, PDPK1, LAMA4, CD44, CLU, NPTXR, CSH1, LYPLA2, GP1BA, IL20, CTPS2, IL15RA, POFUT4, HS6ST3, SCGB1A1, LY86, NPPC, TBC1D14, SERPINF1, PTGS1, PIGR, MRPL32, KCNIP2, CHST1, CP, NT5C3A, BEX3, SERPINA1, GALC, NCOR1, CPB2, AZU1, ACE2, LTBP2, ITGBL1, PDK1, SRGAP1, APCS, LCMT1, NDFIP1, TFF3, AFP, AGER, F10, DNAJA3, PBXIP1, SPRY4, SRPRB, PNLIP, LCN2, C10orf67, AGRP, SFTPC, HSPG2, CACNG4, VPREB3, SREBF2, APOH, IGFBP6, DPP4, LY6G5C, RGS3, CCL3, SAP30, NECTIN1, MRPL43, REG1A, DNASE2, IL33R, NT5E, TMPRSS2, SST, NCDN, PLXNB1, ADCYAP1, AP3B2, PRSS12, CD5L, ADAM29, CCL24, RARB, IL17RC, HINT2, COL21A1, UTS2, APOA4, COPA, PYY, PCDH1, HLA-DQA2, EGFL6, CXCL14, CSAD, CES1, JCHAIN, DCT, HIP1, TAF11, CPA3, CD1C, EFNA5, ANG, CPN1, DLC1, CD58, CACNA2D2, VLDLR, SERPINA5, GFRA2, PIGT, IER3, PPA2, MKKS, GPRC5C, GKN1, CSN2, TNFRSF4, TIMP4, IGFBP1, FAM3D, TGOLN2, FGL1, HS3ST3A1, HEXA, PCSK1, NAGA, NTF3, MELTF, BMP4, IL2, LNPEP, CYP2E1, PPY, PELO, PDF, PVR, PTGIS, OTOA, RGS20, PGLS, IL9R, CD99L2, GPX3, GDF7, GNG10, ITGA6, SYT14, GCA, GGA2, IL4R, WNT7A, PSMB8, GM2A, COL17A1, RAB40A, CHST12, FKBP14, ADAM15, CXCL1, IFNA4, IL17B, IRAK2, LY6E, NTNG1, MGAT2, PDE9A, IGF1, RPH3AL, COL15A1, SERPINF2, FGL2, DUSP21, MRPL2, CNMD, TINF2, SMPD1, WNT10A, AREG, EBAG9, B4GALT6, LPO, CTSG, RPS6KB2, ADAMTS16, CYP4B1, FGF7, MFAP3, HAND2, COLEC10, IL17F, ESM1, LGI3, STC2, PLA2R1, PLA2G2D, LY6G5B, SEMA6D, PRSS8, CYP7A1, ERBB2, IBSP, B3GNT7, HSD17B8, SEC24A, MASP1, APBB3, NPPB, NCR2, SYNJ1, CRP, DOCK10, CD38, SLAMF6, FADS1, DPM3, IL17RD, SELENOP, SSTR1, CTRB1, PROK2, LRG1, C1GALT1, APOB, WFDC6, CCL18, MAGEC1, PCOLCE2, PEA15, ENPP6, COCH, FKBP10, BAZ1A, RTBDN, TBX3, LRP8, MMP2, FGF22, NUCB2, CD109, SCUBE1, EML4, PCDH10, TNN, FSHB, ACP6, GPC6, PRG3, SMOC2, MUC7, GYS1, COL8A1, RETNLB, IL1RAP, PLA2G2F, LGI1, IL13, SUFU, CSF1, USP9X, LIPF, SGSH, MRPL34, PMCH, APOC1, RS1, BMP10, GNG12, RASD2, PNOC, FAM3C, GALP, OXT, CXADR, PCOLCE, HYAL1, PCDH20, MMP26, CRIM1, DCD, TNFRSF6B, BMP6, ROBO4, ENAM, INS, GZMM, CRISP2, MCFD2, SMOC1, GZMK, PRH2, MIEF2, PRB4, ELMO3, ADPRH, APOC2, IL12A, RUNDC1, TIMP1, REG1B, CAMK2B, SPACA3, TOMM70, PIP, POU2F1, EDN2, CPZ, NPM3, APOF, SLIT3, DNAJC5G, RASGRF1, MFNG, KLK7, ADAM23, WNT8A, TFPI2, COL4A6, PNLIPRP1, MDGA1, PPBP, CST7, CHI3L1, ASPN, PITPNM3, TCN1, IFNLR1, DMP1, AMY1A, KCNE1, CD84, IGFBP7, PRDX6, DVL3, LOXL2, B3GALT2, LPA, PRB3, IL4I1, PLA2G5, TBX1, PGC, BRIP1, CA11, OPTC, GDF2, RNASE7, POGLUT2, CDADC1, EPO, SPP1, ACP3, NUDT14, HTN3, EXOC7, LYG2, THBS4, LUM, LRRFIP1, PSG5, ZFHX2, SEMA3D, IL27, CPE, PRB1, GC, MSX1, PRTN3, ADPRHL1, ING1, SH3BP1, ADAMTS2, KLK3, BMP7, NODAL, IL6, PEX11G, CXCL6, INVS, TAC3, GNG7, LAMB1, CST5, ROBO1, PIP5K1A, CPA4, HERC2, MMP1, ZDHHC22, WNT3A, DEFB125, MSMB, ARHGAP8, IFNA2, IDUA, SYAP1, CREB3, ACP1, CCN1, DDX25, ZNF570, TLNRD1, EDN1, SEMA4B, LEP, CCL27, IL38, GNGT1, GYS2, FCAR, IFNA21, SERPINB3, CAMK1D, IL16, LGALS3BP, CYP2B6, PENK, PCDHA1, TTLL2, SERPINI1, EGLN2, FGF3, OSMR, COL11A2, SCRG1, RETN, CRTAP, SCGB1D1, C7, LY6H, IL9, FLT1, CXCL11, CPNE1, VNN1, TOR3A, DEFB1, ANPEP, NPTX2, CYP2C18, PCDH11X, IL26, ERO1B, C8B, DEFA5, MDM4, TNFSF13B, PLA2G2A, FRMPD1, ASIP, ADGRA2, F11, ZG16, BOC, APOC3, KLK6, RBP3, PSG6, FGF20, BACE2, TNFRSF18, PRDM11, FKBP2, TREML1, GPHA2, MFAP2, COLQ, COL9A3, ADAMTS6, IFNL1, KRTAP2-4, COL5A2, NME6, FGFR2, NFS1, TEX14, IL10, CILP, SEMG1, ZNF253, MMP8, BGN, FGA, CGB7, POU4F1, BIRC3, CES2, MDK, UNC5D, RDH13, PTPRT, PLOD3, DEFA3, CDH24, A2M, EPPK1, PTPRB, CHSY1, CTBS, HERC1, TNFRSF8, PIGL, OLFM3, CHTF18, DAG1, GCG, AFG1L, FST, C1QB, MMP25, EXTL2, C8G, IFNB1, PON2, ENG, RARRES2, F11R, CD207, RAPSN, WFDC1, PCDHA10, PF4V1, IFNA5, SIX3, MAML1, KLRF1, FSTL1, PSG9, DEFB127, HLA-DQA1, AMY2B, FYRD1, SPRY2, UBE2G2, ITGB2, FGF17, PSG2, GTF2I, JPH3, F2, MATN1, TNFRSF10B, RSU1, ZNF185, HHLA2, INHBE, ITSN2, IGFBP4, GDF10, FGF8, PGRMC1, TRIM28, APOD, IFNA14, CYP2F1, CDC40, PDYN, BIRC6, CTSZ, SLIT2, MANEA, MYDGF, GALNT17, SSC4D, EDIL3, COL5A1, IGFBP3, GCNT2, CST6, CPN2, TTC13, C4BPB, FJX1, EFNA1, IL12B, PODXL, ACVR1C, SAA1, TIMP2, SLC1A5, CCL1, EPHA8, ANTXR1, R3HDML, COL3A1, SELENOK, SRPX, TSHB, EFNA3, PTPN5, C11orf24, PLOD2, SLIT1, HDHD5, DHRS7, NFE2L3, CLPS, SMARCD2, SEMA3E, GCSH, ADAMTS13, AFM, LOXL1, IGFBP5, COL16A1, ID3, PRSS21, CYP4X1, WNT10B, DEFB123, XBP1, ART5, FBLN1, SEMA6B, IL4, PILRA, PI16, AREL1, SPINK2, SECTM1, POLDIP3, NPTX1, SFTPB, HAPLN4, PLAU, TOR2A, CNTN4, ACE, NPPA, FOLR2, SERPINH1, MIA, CR1L, SIL1, CDYL2, ACHE, ICMT, DKK1, KLK8, SEMA3A, GTF2IRD2, CAMK4, PRCP, FOLR3, PRH1, FCN2, DIRAS2, IL6R, COL9A2, IDS, MINPP1, LST1, PKHD1L1, RGS12, GLB1, TBXAS1, B4GALT4, RPL4, ANTXR2, SEMA6C, PRKCSH, NRTN, PDGFD, PCDHA6, CRB3, DNAJB11, HTN1, OPRPN, CILP2, PTP4A3, CEMIP, LILRA2, RAP1GDS1, EMID1, FSTL3, B3GNT6, CST2, KCNN3, HP, NUCB1, FGF18, CCL16, STAB1, NELL1, LAMA1, COL12A1, LAT, PDGFA, SIAH1, GRIK2, WNT5A, SCG3, ORM1, BCAN, GP9, BCHE, FBN2, DBR1, STAM2, MYLK, PRSS22, DHX29, CBLN1, CXCL3, LIPG, BST1, SERPINA3, SERPIND1, LCN1, KREMEN2, KLK10, IGF2, HS6ST2, NEU3, POSTN, CBLC, F8, TGFA, CTSH, C4A, ADAM33, CGA, HFE, PTGES, NPY, SLC27A5, MFAP4, PPT2, TUFT1, IFNG, IFNA16, ROR1, VEGFC, LAMC3, WFDC3, NOS3, EPHA3, LECT2, SDC1, LILRA3, PSORS1C2, GALNS, PBOV1, SCARF2, PRG4, EPHA7, B3GALT5, PLAC8, DEFB119, IL6ST, TRIM3, SELENOM, NAALAD2, PTN, EVC2, ADAMDEC1, NCKIPSD, CDC25A, SLITRK4, HECTD1, RNPEP, E2F3, RANBP9, TNFRSF11B, CCDC3, PCSK5, CST3, MAGEL2, CCN4, SERPINC1, CCL17, CLN5, FAM20B, LOXL3, WNT8B, ITIH5, BET1L, AOC3, IL7, CGREF1, LGALS7, CYLD, HGF, PIK3CD, MESD, COL10A1, MYCT1, PRELP, ST6GALNAC6, GSG1, RNASE3, GH2, LIPA, LYNX1, C3, ECM1, TAC1, IL11RA, KIAA0319, COL1A1, ZNF587, CCL4, TF, GAS6, NRP1, GUSB, ATE1, GHRH, ORM2, IL1R1, FBLN5, SREBF1, C8A, SPON1, WNT5B, PABPN1, NTN4, ENPP1, CR2, GALNT7, PLCL1, DEFA6, SIGLEC6, ADAMTS14, CALR3, RGMA, LENG8, APOA1, OTOS, FGF6, PIK3AP1, PLCB4, MMP9, APOA2, SOFU1, NUP107, EBI3, LBP, RND1, VEGFD, NPM1, SNTB1, MAZ, HAPLN2, IL17RB, SRGAP2, DBP, LOX, RAD9B, NOTCH4, ADAMTS5, NTNG2, ATRN, PTPRN, KLK5, ADAMTS8, ANGPTL5, FAXDC2, IL15, B4GALT3, C1QTNF2, CTSD, CYP17A1, SEMA6A, TNXB, MMP3, CCL7, FXYD4, BSND, SIGLEC10, CSN3, CHRD, ENPP2, FBXL2, DBH, SERPINB4, SPINK4, RET, SPRY3, PIK3C2G, CA12, TUBD1, GPD2, CCN2, INPP5E, SERPINA11, COL5A3, SLAMF7, OMG, MST1, CKLF, NYX, MMP13, SLPI, C1QA, SCMH1, MADCAM1, IL11, CDK5R2, ICAM4, FRZB, SCGB2A1, SRPRA, IFNA13, THOC2, GRB2, PRICKLE2, OLFM1, TNFSF13, DNASE1L2, CTSO, VWF, GPLD1, GABRA4, CCL15, EMILIN2, NMU, CASQ2, GBF1, ACBD6, KIF26A
Column: pone.0084292.s002.xlsx-Matched_with_mRNA-SEQ_data-GeneNames

Genes (65): ENG, TLL1, CXCL5, LAMB3, OLFM2, MMP3, ACVR1C, TNFRSF8, CXCL2, DNER, LOX, CXCL10, C1S, IRAK2, GDF15, CSF1, FGF9, LGALS3BP, TNF, ACE, LAMA4, CXCL8, CCL5, CBLN1, PCSK9, RARB, GPRC5C, CXCL1, ADAMTS1, MMP9, NRG1, PDGFA, PLAT, NTN4, SSC4D, LTBR, ERBB3, MMP19, SDC1, IL6, LAMC2, IL7, CPM, BDNF, EGFR, LAMA1, CXCL6, OLFM1, IL27, IL6R, EDN3, SEMA3B, CPA4, TNFRSF1B, ADAM33, NTNG1, IL18, MMP10, ADAMTS4, FBLN5, PAPPA, PRSS21, LOXL3, IL4R, CXCL3
Column: pone.0084292.s002.xlsx-Differential_gene_list-F3_Olig2

Genes (47): EFEMP2, CCN2, ADAMTS14, HHIP, IL1R1, EDN1, ADAMTS17, ROBO1, PRICKLE1, PCOLCE2, NOTCH3, MGP, CPE, PRICKLE2, MMP16, NRP1, FZD4, LAMC3, TMPRSS2, ADAMTS7, NETO1, IGF1, EDIL3, C5, SRPX, BOC, SEMA3A, SFRP4, NPY, CPVL, IFNLR1, PDYN, SEMA6A, ADAMTS10, SFRP1, EFNA5, VEGFB, ADAMTS15, LIFR, ADAMTS18, CCN1, SYNE2, MFGE8, PDGFD, CTSC, NTN1, ADAMTS3
Column: pone.0084292.s002.xlsx-Differential_gene_list-HB1_F3

Genes (12): CCL5, RASSF5, SOCS1, IL7, IL18, NFKBIE, ITGB2, MMP9, NFKBIA, ICAM1, CXCL16, SERPINE1
Column: pone.0084292.s005.xlsx-Gene_List-Genes_up-regulated_in_F3_Olig2_cells
Caption: to cytokine signaling, chemotaxis, and cell-matrix interaction were upregulated in F3.Olig2 cells (Fig. 3, **Table S2**)  Gene enrichment analysis of differentially expressed genes. The analysis was performed using the Metacore pathway-analysis software. Statistically significant pathways and signaling molecules were identified in HB1.F3 and F3.Olig2 cells, respectively.(XLSX)  Click here for additional data file

Genes (20): ICOSLG, PSME1, PSME2, HLA-C, MICB, PSMA3, TNF, HLA-F, NFKBIE, PSMB2, PSMB9, HLA-B, PSMA6, PSMA1, HFE, RAET1E, MICA, ICAM1, IFI30, NFKBIA
Column: pone.0084292.s005.xlsx-Gene_List-Unnamed_2

Genes (23): NOTCH4, HES1, ZIC1, NUMBL, FZD4, FABP7, MEF2C, FZD8, ALK, HEY1, SOX10, EDNRB, FZD1, ARNT2, HDAC4, FZD5, JARID2, LHX6, DLX6, NOTCH3, COL4A4, DLX2, DLX5
Column: pone.0084292.s005.xlsx-Gene_List-Unnamed_9

Genes (25): DLX2, SOX10, BOC, GAB1, HHAT, HES1, DISP1, HEY1, PTCH1, SPOP, GAS1, DLX5, FZD5, SOX2, FZD4, DLX6, TCF3, TBX2, FZD1, ZIC1, BMPR1B, ZEB1, FOXC1, CDON, ITGB3
Column: pone.0084292.s005.xlsx-Gene_List-Unnamed_12

Genes (42): MMP11, CCL5, CXCL1, CHRDL1, IL6R, GDF9, IL6ST, BMPR2, CSF2RA, THBS1, LGALS3, CSF1, CXCL6, CXCL2, MMP9, IGFBP3, SOX10, CXCR2, MMP3, THBS2, CCR5, CSF1R, MMP12, PTX3, CSF2RB, LCN2, CSF3, PDGFA, NKX2-2, CSF3R, MMP10, CSF2, SOX2, IL6, PDGFRA, CXCL3, CNP, CXCL8, CXCL5, NES, CCR3, IGFBP6
Column: pone.0084292.s004.xlsx-Sheet1-List_of_Primers
Caption: cyclophilin as a control. All primer sequences used in PCR experiments are listed in **Table S1**  List of real time PCR primers. (XLSX)  Click here for additional data file

Paper: PMC3879300 (part 2 of 2)
